Paper: PMC12849500
Gene lists read by software from the paper's tables and supplementary files (Rummagene). Names were converted to human gene symbols, whatever the organism studied; row order is not kept.

Column: 12974_2025_3680_MOESM3_ESM.xlsx-miR_29a-5p_genetargets-miRTarBase
Genes (93): AAK1 AMMECR1L BMPR1A C18orf32 CCN1 CFHR3 CLSPN CMBL CXCR2 DCTN6 DHRS4 DHX33 DPF3 FGF19 FJX1 FOXN2 FOXN3 GANAB GAREM1 GATAD2B GEM GPR180 GPR82 GRHL1 GSAP GTPBP10 H6PD HACD3 HDAC9 HINFP HLF HOXA10 HRH1 HSD17B12 IKZF4 IYD KCNN3 LILRB2 MAPK6 MARCHF6 MTPN N4BP2L2 NDUFB5 NDUFV3 NRIP1 NTMT1 NUP93 NWD1 PAQR3 PDGFA PDGFC PLAC8 PMAIP1 POLL PPP1R12B PPP3CB PROSER2 PTEN PTPRT PUM1 RAB30 RALGAPB RBM20 RCC2 RPF2 RPL17-C18orf32 SH3GLB1 SLC1A5 SLC24A2 SLC25A16 SLC38A7 SOWAHB SPOPL SRPX2 STK17A TASOR2 TECPR2 TMOD3 TMPRSS15 TMSB4X TOR1A TRAF4 TSLIG3B UBE2D4 VAMP3 WNK3 XIAP ZBTB20 ZCCHC24 ZNF226 ZNF460 ZNF626 ZNF730
